Paper: PMC9751363
Source: Rummagene, which extracts columns of genes from supplementary tables. Genes are given as human symbols even where the study used another organism, and not in the table's order.

Column: Data_Sheet_1.docx-0-Donor
Caption: (ranging from 33.2 to 46.3%), except for D3 (26.5%), dominated by Prevotellaceae at 37.8% (**Supplementary Figure 1A**)  Click here for additional data file
Genes (5): ACKR2 DIO2 DIO3 MAB21L3 UBA7
